Paper: PMC12286239
Gene lists read by software from the paper's tables and supplementary files (Rummagene). Names were converted to human gene symbols, whatever the organism studied; row order is not kept.

Column: proteomes-13-00029.nxml-Table_2-Gene
Genes (14): NPC2 OS9 DMBT1 APOD WFDC2 CTBS CST2 GPX3 S100A11 GRN CST4 SMR3B SCGB1D1 MGAT1
